Paper: PMC7476659
Source: Rummagene, which extracts columns of genes from supplementary tables. Genes are given as human symbols even where the study used another organism, and not in the table's order.

Column: tvst-9-10-3.nxml--Unnamed_0
Caption: therefore, the results of each panel were presented separately and analyzed as independent variables (**Table 2**)  Detection Rate for Proteins Identified in Human Vitreous Specimens Using ECL and PEA PlatformsProteinEotaxinFGF2ICAM-1IFN-γIL-1αIL-2IL-4IL-5IL-6IL-7IL8IL-10IL-12p40IL-12p70IL-13IL-17AIP-10MCP-1MCP-4MIP-1αMIP-1βPGFTARCTie-2TNF-αTNF-βVCAM-1VEGF-AVEGF-CVEGF-D
Genes (17): CCL13, CCL17, CCL2, CXCL10, CXCL8, FGF2, ICAM1, IL10, IL13, IL17A, IL2, IL4, IL5, IL6, IL7, PGF, VEGFD
